Paper: PMC4408091
Gene lists read by software from the paper's tables and supplementary files (Rummagene). Names were converted to human gene symbols, whatever the organism studied; row order is not kept.

Column: pone.0124597.s005.xls-Sheet0-2000-2014_Ingenuity_Systems_Inc_All_rights_reserved
Caption: assembly, DNA replication, and cancer with very low p-values ranging from E-19 to E-31 (**S4 Table**)  Ingenuity Pathway Analysis (IPA) for ZNF804A up-regulated genes.(XLS)  Click here for additional data file
Genes (872): ABCA1, ABHD15, ABLIM1, ABRACL, ACAA2, ACAT2, ACOT9, ACSS2, ACTG2, ACTL6A, ACTN4, ADAM11, ADAMTS7, ADD2, AGR2, AHCY, AHNAK2, AKR1B1, ALDH16A1, ALDOC, ALPL, ALX1, AMH, ANKS6, ANLN, ANO2, ANXA2, APEX1, APH1A, APH1B, APOB, APOLD1, AR, ARAF, ARF1, ARG2, ARHGAP11A, ARHGAP19, ARHGAP20, ARHGEF16, ARHGEF19, ARID3B, ARPC1B, ARSL, ASF1A, ASF1B, ASL, ASPM, ATAD2, ATF3, ATF6, ATIC, ATM, ATOH1, ATP2A3, ATP2B1, ATR, AURKA, AURKB, AXIN2, BAIAP2L1, BARD1, BCAM, BCL2L12, BIRC5, BLM, BMI1, BOK, BORA, BRAF, BRCA1, BRCA2, BRD2, BRI3BP, BRINP3, BSG, BTG1, BUB1, BUB1B, C1QBP, C1orf115, C21orf58, C3, CACNA1C, CAMK1G, CARHSP1, CASP3, CASP4, CAV1, CBX2, CBX3, CBX4, CBX5, CCDC18, CCN4, CCNA2, CCNB1, CCNB2, CCND1, CCNF, CCNK, CCNT1, CCRL2, CD24, CD36, CD3G, CD6, CD80, CD82, CD9, CDC20, CDC25B, CDC25C, CDC42EP2, CDC45, CDC6, CDC7, CDCA2, CDCA3, CDCA4, CDCA5, CDCA8, CDH1, CDH4, CDK1, CDK12, CDK2, CDK2AP1, CDK4, CDK9, CDKN1A, CDKN1B, CDKN1C, CDKN2A, CDKN2B, CDON, CDT1, CENPE, CENPF, CENPI, CENPK, CENPN, CENPU, CENPV, CENPW, CEP112, CEP128, CEP135, CEP152, CEP55, CEP72, CES3, CGN, CHAF1A, CHAF1B, CHD9, CHEK1, CHEK2, CHGA, CHRM2, CHRNA3, CHRNA5, CHRNB4, CHST2, CHTF18, CHTOP, CHUK, CIP2A, CISH, CIT, CKAP2, CKAP2L, CKS1B, CKS2, CLDN4, CLDN6, CLDN7, CLIP1, CLMN, CLN6, CLP1, CLRN1, CLSPN, CLU, CLYBL, CNR1, COL9A1, COMMD3-BMI1, COMP, CORO1A, CORO6, CPNE7, CPOX, CPVL, CRK, CRLF1, CSF2, CSTF2, CTLA4, CTNNA3, CTSC, CYP17A1, CYP1B1, DACH2, DAPK3, DAXX, DBF4, DBF4B, DCSTAMP, DCTPP1, DDX11, DDX39A, DEPDC1, DEPDC1B, DHCR24, DHFR, DIAPH3, DISC1, DLGAP5, DNA2, DNAI1, DNMT1, DOK1, DPH6, DRAP1, DSCC1, DSG2, DSG3, DSN1, DSTN, DTL, DTYMK, DUSP9, DYNC2I2, DYNLL1, DYNLT1, E2F1, E2F2, E2F3, E2F4, E2F5, E2F6, E2F7, E2F8, E4F1, EBAG9, ECT2, EDA, EDNRA, EFHD1, EFNA1, EFNA4, EFS, EGF, EGFL7, EGFR, EGR2, EGR3, EHD4, EHF, EHMT2, EIF4B, EIF4E, EIF4G1, ELAVL1, EME1, EMID1, ENG, ENO1, ENO3, EP300, EPHA2, EPHA3, EPHB6, EPOR, ERBB2, ERCC6L, EREG, ERG, ERH, ERN1, ESCO2, ESPL1, ESR1, ESRRA, ESRRG, EXO1, EZH2, F11R, FABP4, FAM111B, FANCA, FANCC, FANCD2, FANCI, FAS, FBN3, FBXO44, FBXO5, FEN1, FFAR2, FGFBP1, FHOD1, FKBP4, FLNA, FLVCR2, FOXA1, FOXD3, FOXM1, FOXO1, FRAS1, FREM1, FSD1, GABPA, GADD45B, GAL3ST1, GALNT12, GAPDH, GART, GCK, GCLM, GCNT4, GINS1, GINS2, GINS3, GINS4, GLIPR1, GMNN, GPBP1, GPR153, GPRIN2, GPSM2, GRB10, GRB2, GREB1, GRIN1, GRM1, GRN, GSK3B, GSTA4, GTSE1, GZMA, H1-0, H2AX, H2AZ1, HAPLN3, HAUS1, HAUS7, HAUS8, HCFC1, HDAC1, HELLS, HERC2, HIC1, HILPDA, HIRIP3, HJURP, HK2, HMGA2, HMGN2, HMMR, HNRNPA2B1, HNRNPD, HOMER2, HOXA13, HS6ST1, HSD17B8, HSF1, HSP90AA1, HSPA5, HSPA9, ID1, IER3, IFNG, IGF2BP1, IGFBP2, IGSF9, IL13, IL1B, IL31, IL37, IMPDH1, INCENP, ING3, IQGAP3, IRF5, ITGA5, ITGAX, ITGB6, JAM3, JUP, KAT5, KCNAB3, KCNJ11, KCNJ4, KCNK1, KCNS3, KDM5A, KDM5B, KDR, KHK, KIF11, KIF14, KIF15, KIF18A, KIF18B, KIF19, KIF20A, KIF22, KIF23, KIF24, KIF2C, KIF4A, KIFC1, KIRREL2, KISS1R, KIT, KLF15, KLF4, KLF5, KLF6, KLK6, KMT2E, KNG1, KNL1, KNOP1, KNTC1, KPNA2, KRT15, LAMP2, LBR, LDLR, LDLRAP1, LEF1, LIG1, LILRA5, LIMD1, LIMD2, LIMK1, LIN28A, LIPG, LLGL2, LMNB1, LMNB2, LPCAT2, LPL, LRAT, LRP4, LRRC1, LRRN1, LSR, LTB, MAD2L1, MAP2K1, MAP2K2, MAP3K8, MAP4K1, MAPK10, MAPK13, MAPK14, MAPKAPK3, MBD1, MBD2, MCM10, MCM2, MCM3, MCM4, MCM5, MCM6, MCM7, MCPH1, MDC1, MED1, MEGF10, MELK, MFGE8, MFSD2A, MGARP, MGME1, MICB, MIS18BP1, MKI67, MMP8, MRPS9, MSH5, MSMO1, MTA1, MTFP1, MTFR2, MUC16, MXD1, MXI1, MYB, MYBL2, MYC, MYCN, MYOF, MYRF, N4BP3, NALF2, NASP, NCAPD2, NCAPD3, NCAPG, NCAPG2, NCAPH, NCAPH2, NCK2, NCKAP5, NCOA3, NDC80, NDE1, NDEL1, NDUFA7, NECAB2, NEIL3, NEK2, NET1, NEUROG1, NFIC, NFKBIE, NFYB, NGFR, NLRC4, NLRP2, NOP58, NPHS1, NPPB, NPTX1, NQO2, NR3C1, NRCAM, NRTN, NT5DC3, NTN4, NUDT1, NUF2, NUP210, NUP37, NUPR1, NUSAP1, OASL, OBSCN, ODF2, OGA, OIP5, ONECUT1, ORC1, ORC2, ORC3, ORC4, ORC6, PAICS, PARPBP, PASK, PAX8, PBK, PBRM1, PCBP3, PCDH15, PCK1, PCLAF, PCM1, PCNA, PCSK5, PDE1A, PDGFC, PDK1, PDLIM1, PFAS, PFKFB3, PGAM5, PGR, PHB1, PHC1, PHF19, PHGDH, PHLDA1, PHLDB2, PIK3CB, PIK3CD, PIK3R1, PIN1, PKM, PKMYT1, PKN3, PKP2, PLA2G3, PLA2G4A, PLAUR, PLCB1, PLCB3, PLEKHA7, PLEKHG3, PLEKHO2, PLK1, PLK2, PLK3, PLK4, PLS1, PLXNA1, POC1A, POLA1, POLA2, POLD1, POLDIP2, POLE, POLE2, POLQ, POLR2A, PPARA, PPFIA4, PPIF, PPL, PPP1R13L, PPP1R16B, PPP2CB, PPP2R5A, PPP3CA, PRAG1, PRC1, PRDM5, PRIM2, PRKACA, PRKCD, PRKCQ, PRKD3, PRR11, PSEN1, PSRC1, PSTPIP2, PTEN, PTF1A, PTGFR, PTGS1, PTH1R, PTN, PTPA, PTPRF, PTTG1, PXN, PYCR3, RAB38, RAB9A, RACGAP1, RAD51, RAD51C, RAD54L, RADIL, RAE1, RALBP1, RANGAP1, RAPGEF1, RASGRP1, RB1, RBL1, RBL2, RBX1, RCC1, RECQL4, RFC2, RFC3, RFC4, RFC5, RGS14, RGS19, RGS2, RGS3, RIF1, RIMS4, RING1, RMI2, RNASEH2A, RND1, RNF2, ROR1, RORA, RPL11, RPL12, RPL35A, RPS11, RPS12, RPS15, RPS18, RPS6KA1, RRAD, RRM1, RRM2, RSPO1, RTEL1, RTKN2, RUNX1, RUVBL2, RXRA, S100A2, S100A6, SACK1D, SAE1, SAT1, SAXO6, SCARB1, SDC1, SDC4, SELPLG, SEPTIN4, SERPINA5, SERPINB1, SERPINF1, SFXN2, SGO1, SGO2, SHCBP1, SHROOM3, SIN3B, SIVA1, SIX4, SKA1, SKA3, SLC12A7, SLC16A3, SLC17A7, SLC1A5, SLC25A10, SLC25A19, SLC29A1, SLC29A2, SLC37A4, SLC43A3, SLC45A3, SLC5A6, SLC7A3, SLC7A7, SLCO3A1, SLCO4A1, SLPI, SMAD4, SMARCA2, SMARCA4, SMARCAL1, SMARCE1, SMC2, SMC4, SMPD1, SMPD2, SMYD3, SNAI2, SNRPB, SON, SOX21, SP1, SPAG5, SPC24, SPC25, SPIDR, SPRY2, SPTBN5, SREBF2, SRF, SRPRA, SRSF1, SSRP1, STAC, STIL, STK17A, STK38, STK39, SUSD2, SUV39H1, SVIL, SWAP70, SYF2, SYMPK, SYNE2, SYNGR2, SYT2, TACC1, TACC3, TCF19, TCF4, TCF7, TEAD4, TERT, TESMIN, TFAP2C, TFDP1, TFDP2, TFRC, TGFB1, TGM2, THEM6, THOC6, THPO, THRA, TIAM1, TICRR, TIMELESS, TIMP3, TIPE1, TJP1, TJP2, TK1, TMC6, TMEM161A, TMEM74, TMPO, TNF, TNFAIP2, TNFAIP8, TNFSF9, TNNI1, TNNT1, TOM1L1, TONSL, TOP2A, TP53, TP53BP1, TP53I3, TP63, TP73, TPBG, TPI1, TPPP3, TPX2, TRADD, TRAF2, TRAF5, TRAIP, TREM1, TRIP13, TROAP, TRPC4, TRRAP, TSEN2, TSEN34, TTK, TUBA1B, TUBB4B, TUBB6, TYMS, TYROBP, UBE2C, UBE2T, UBN1, UHRF1, USP1, USP43, USP44, UXT, VAV3, VRK1, WDHD1, WDR48, WDR62, WEE1, WLS, WNT1, WRAP53, WRN, XCL1, XRCC2, XRCC3, YBX2, YWHAG, ZIC2, ZIC3, ZIC4, ZNF114, ZNF486, ZNF738, ZNF90, ZNRF3, ZWINT

Column: pone.0124597.s003.xls-Sheet0-2000-2014_Ingenuity_Systems_Inc_All_rights_reserved
Caption: implicated in SZ and BD were the 5th and 9th most significant (Table 2; **S2 Table**)  Ingenuity Pathway Analysis (IPA) for ZNF804A down-regulated genes.(XLS)  Click here for additional data file
Genes (666): A2M, ABHD4, ABI3BP, ABL1, ACKR1, ACOX1, ACVR1, ADAM12, ADCY2, ADHFE1, ADIPOQ, ADRA2A, AEBP1, AGTR1, AK5, AK8, ALDH3B1, ALDH5A1, ALDH6A1, ALYREF, ANKFN1, ANOS1, ANXA4, ANXA5, APOBEC3G, APOE, ARAP2, ARHGEF6, ARID1A, ARRDC3, ARRDC4, ARSA, ASAH1, ASTN1, ASTN2, ATP1B2, ATP2B2, ATP8A1, ATP8A2, B3GNT9, BAG1, BAG6, BAHD1, BEAN1, BEX4, BGN, BHLHE40, BICD1, BMP7, BMP8B, BNIP3, BRD10, BRD2, BRINP1, BTG3, C1QTNF5, C1QTNF6, CA5B, CADM2, CADPS2, CALY, CAMK2D, CBX8, CCK, CCL2, CCL21, CCND1, CCNE2, CD248, CD40, CDC50A, CDCA2, CDCA7L, CDH18, CDH7, CDK4, CDK5, CDK6, CDKN1A, CDKN1C, CDKN2A, CDKN2C, CDS1, CEACAM3, CEBPB, CELF1, CEP43, CERT1, CFAP52, CFAP53, CFAP69, CFAP90, CHD5, CHRM3, CHRNA7, CHST2, CHST9, CIP2A, CLCA2, CLEC3A, CLTC, CNR1, CNTN5, CNTNAP4, CPEB3, CPNE4, CPNE5, CREB1, CREB5, CREBBP, CREBRF, CRTAC1, CRYAB, CRYM, CSF2, CSMD3, CSPG5, CTSF, CTSH, CTSZ, CXCL12, CXCL14, CXCL16, CXCL3, CXCL5, CXCR4, DAB1, DACT1, DDAH1, DDB2, DDX60, DDX60L, DENND5B, DEPTOR, DGKB, DHX8, DLC1, DLGAP1, DMXL2, DNAAF1, DNAI4, DNASE1L3, DNM3, DNMT1, DNMT3B, DPP7, DTX3L, DUSP4, DUSP6, EBF1, EDNRB, EEF2, EFEMP1, EFEMP2, EGFR, EGR1, EHHADH, EHMT2, EIF2AK2, EIF2S1, ELAVL4, ELF5, ELN, ELOA, EMP3, ENDOD1, ENG, ENPP2, ENTREP1, EP300, EP400, EPB41L4B, EPOR, ERBB2, EREG, ERMAP, ERRFI1, ESR1, ESR2, ESRRG, EZH2, FAM120C, FAM13C, FAM171B, FANCC, FANK1, FAS, FASLG, FAXDC2, FBXW7, FEV, FGF1, FGF2, FGF5, FGFBP3, FGFR3, FHIT, FHL2, FKBPL, FLRT2, FLRT3, FLT3LG, FN1, FOSL1, FOXA1, FOXG1, FRMD6, FSTL3, FUBP1, FXYD5, FYTTD1, FZD8, G0S2, GAB1, GABRA2, GALNT17, GALNTL6, GAP43, GAPDH, GAREM1, GDF15, GDF2, GGT5, GIT1, GLI1, GLRA2, GLRB, GLT8D2, GLUL, GNE, GPC6, GPER1, GPM6A, GRIA2, GRIA4, GRID1, GRIK1, GRIK2, GRIK4, GRM5, GTF2IRD2, H2BC15, HAP1, HAS3, HDAC5, HDAC7, HERC6, HIC1, HIP1, HIPK2, HMOX1, HNF1A, HNRNPA2B1, HOXA1, HOXA9, HRAS, HRK, HSD17B1, HSD17B14, HSPG2, HTT, ID1, IDUA, IFI16, IFI35, IFI44L, IFI6, IFIT3, IFIT5, IFITM2, IFITM3, IFNA10, IFNA14, IFNA16, IFNA17, IFNA2, IFNA21, IFNA4, IFNA5, IFNA6, IFNA7, IFNA8, IFNAR1, IFNAR2, IFNG, IFNL1, IFNLR1, IGF2, IGF2BP3, IGFBP2, IGFBP3, IGFBP4, IGFBP5, IL13, IL17RB, IL17RC, IL18, IL1RAP, IL1RN, IL36G, IL6, IL6R, IL6ST, ING3, ING4, INPP1, INPP5D, INTS13, IRF1, IRF2BP2, IRF5, IRF9, IRS2, ISG15, ISG20, ISLR2, ITGB4, ITM2B, ITPKB, JAK1, JDP2, KAT5, KAT7, KCNA5, KCNAB1, KCNC3, KCND2, KCNF1, KCNIP1, KCNN2, KCTD16, KDM3A, KDM6B, KHSRP, KIF26A, KITLG, KLF16, KLHDC1, KLHL1, KLHL13, KRT15, KRT18, KRT19, LDLRAD3, LGALS3, LGALS3BP, LHPP, LIN9, LMNA, LONRF2, LOXL2, LRBA, LRRC23, LRRC26, LRRC8C, LRRK2, LSM11, LSP1, LTB, LTBP1, LUM, LY6E, MAFB, MAFF, MAP1B, MAP2K1, MAP2K2, MAP9, MAPK1, MAPK14, MAPK9, MAPT, MARCKSL1, MBD3, MC4R, MCHR1, MDM2, MECP2, MEST, MFAP3L, MFSD6, MINAR1, MINDY2, MKNK1, MMD, MMP14, MMP3, MT-ND3, MTA2, MTMR1, MVD, MVP, MX1, MYO16, NANOG, NAP1L2, NELFA, NELL1, NEUROG1, NEXMIF, NFIC, NFIL3, NFIX, NFKBIB, NID1, NIPAL2, NLRC4, NOVA1, NPAS2, NPC2, NR3C1, NR4A2, NR4A3, NRAS, NRBP2, NRIP1, NRSN1, NRXN1, NT5E, NUPR1, OAS1, OGA, OPCML, OPRL1, OSGIN1, OSM, OTP, PACSIN1, PADI4, PAF1, PARP12, PARP9, PATJ, PBX2, PCDH17, PCDH7, PCDH9, PCDHGC3, PCLAF, PDE4B, PDE8B, PDGFA, PDX1, PHACTR2, PITPNM2, PIWIL2, PKMYT1, PLA2G4C, PLA2G5, PLCB4, PLD5, PLPP4, PLSCR1, PLTP, PLXNA4, PLXNB3, PLXNC1, PNN, PPARA, PPIL6, PPM1K, PPP1CA, PPP1R16B, PPP1R1A, PPP2R2C, PPP3CA, PRDM16, PRDM5, PRICKLE1, PRKACB, PRKAR1B, PRKCA, PRKCD, PRKCE, PRKD2, PRKN, PRMT5, PRNP, PROM1, PRPF19, PRSS23, PRTN3, PRUNE2, PSMB8, PTGDR, PTPRCAP, PTPRU, RAB33A, RABGAP1L, RAC1, RAD9A, RASSF5, RBM43, RBMS3, RBP1, RGS2, RIC3, RIMS1, RLN2, RNF126, RNF19A, RPRM, RPS6KA3, RTL1, RUFY2, RUNDC3B, RUNX1T1, RUNX2, RXRG, S100A11, S100A16, SALL2, SBDS, SCAMP1, SCARB1, SCARB2, SCN2A, SCN4B, SCN5A, SERPINB9, SERPINE2, SESN3, SEZ6, SH3GL2, SHFL, SHOX2, SIAH1, SIRT1, SLC12A2, SLC12A5, SLC17A8, SLC1A1, SLC22A16, SLC24A3, SLC25A18, SLC29A1, SLC4A10, SLC68A1, SLC6A1, SLC8A1, SLIT1, SLIT3, SLITRK6, SMAD9, SMARCA4, SMARCB1, SMOC2, SMPD1, SMYD3, SNAPC1, SNAPC2, SNAPC3, SNAPC4, SNCAIP, SNIP1, SNRK, SNTG1, SNW1, SOCS3, SORCS3, SOX14, SP1, SP110, SP8, SPAG8, SPARC, SPOCK1, SPOCK3, SRF, SRSF1, ST8SIA4, STAB1, STAMBPL1, STAT1, STAT3, STEAP3, STK32A, STOX1, STRA6, STS, SULF1, SULF2, SUSD1, SUSD4, SUV39H1, SYNPO, SYT17, TADA3, TAL1, TASP1, TBP, TCF21, TCF3, TCF4, TERT, TESC, TF, TFEB, TFF3, TGFA, TGFB1, TGFB2, TGM2, THBS2, THBS4, TIMP1, TIMP3, TLE2, TLR3, TLR5, TLR7, TM2D1, TMEFF1, TMEM130, TMEM17, TMOD2, TNF, TNFRSF1A, TNFRSF8, TNFSF12, TNFSF4, TNS2, TNS3, TOMM20, TOMM7, TOMM70, TOP1, TP53, TPD52, TPP1, TREM1, TRHDE, TRIM29, TRIM9, TSG101, TSPAN7, TSPYL2, TWIST1, TWIST2, U2AF2, UAP1L1, UBA7, UNC5D, UNC79, USP18, VAV1, VCP, VIPR1, VSTM2A, VSTM2B, VSX2, WNT16, XKR4, YEATS4, ZBED11, ZBTB5, ZBTB7C, ZC3H6, ZEB1, ZFYVE16, ZNF25, ZNF283, ZNF385D, ZNF441, ZNF540, ZNF804A

Column: pone.0124597.s003.xls-Sheet0-Unnamed_2
Caption: implicated in SZ and BD were the 5th and 9th most significant (Table 2; **S2 Table**)  Ingenuity Pathway Analysis (IPA) for ZNF804A down-regulated genes.(XLS)  Click here for additional data file
Genes (346): ABHD4, ABI3BP, ACOX1, ACVR1, ADCY2, ADHFE1, ADRA2A, AEBP1, AK5, AK8, ALDH3B1, ALDH5A1, ALDH6A1, ANKFN1, ANOS1, ANXA4, APOBEC3G, APOE, ARAP2, ARHGEF6, ARRDC3, ARRDC4, ASAH1, ASTN1, ASTN2, ATP1B2, ATP2B2, ATP8A1, ATP8A2, B3GNT9, BEAN1, BEX4, BGN, BICD1, BMP8B, BRD10, C1QTNF5, C1QTNF6, CA5B, CADM2, CADPS2, CALY, CAMK2D, CCK, CCL2, CD248, CDH18, CDH7, CDKN1A, CDKN2A, CDS1, CEBPB, CERT1, CFAP52, CFAP53, CFAP69, CFAP90, CHD5, CHRM3, CHST9, CLEC18B, CLEC3A, CNR1, CNTN5, CNTNAP4, CPEB3, CPNE4, CPNE5, CREB5, CREBRF, CRTAC1, CRYAB, CRYM, CSMD3, CSPG5, CTSF, CTSZ, CXCL12, CXCL14, CXCL16, DAB1, DACT1, DDAH1, DDX60L, DENND5B, DEPTOR, DGKB, DLC1, DLGAP1, DNAAF1, DNAI4, DNM3, DPP7, DTX3L, EBF1, EDNRB, EFEMP1, EFEMP2, EHHADH, ELAVL4, EMP3, ENDOD1, ENG, ENTREP1, EPB41L4B, ERMAP, ERRFI1, ESRRG, FAM120C, FAM13C, FAM171B, FANK1, FAS, FAXDC2, FEV, FGFBP3, FLRT2, FLRT3, FLT3LG, FYTTD1, GAB1, GABRA2, GALNT17, GALNTL6, GAREM1, GDF15, GGT5, GLRA2, GLT8D2, GPC6, GPM6A, GRIA2, GRIA4, GRID1, GRIK1, GRIK2, GRIK4, GRM5, GTF2IRD2, H2BC15, HAP1, HAS3, HERC6, HRK, HSD17B1, HSD17B14, IDUA, IFI16, IFI35, IFI44L, IFI6, IFIT3, IFITM2, IFITM3, IFNAR1, IGF2, IGFBP4, IL17RC, IL1RAP, IL6ST, INPP1, INPP5D, IRF2BP2, IRF9, ISG20, ISLR2, ITM2B, ITPKB, JDP2, KCNA5, KCNAB1, KCNC3, KCND2, KCNF1, KCNIP1, KCNN2, KCTD16, KIF26A, KLHDC1, KLHL1, KLHL13, LDLRAD3, LGALS3BP, LHPP, LONRF2, LRRC23, LRRC26, LRRC8C, LSM11, LTBP1, MAFB, MAGED4, MAP9, MCHR1, MEST, MFAP3L, MFSD6, MINAR1, MINDY2, MT-ND3, MVP, MX1, MYO16, NAP1L2, NELL1, NEXMIF, NFIC, NIPAL2, NOVA1, NPAS2, NPC2, NR4A2, NR4A3, NRBP2, NRSN1, OPCML, OSGIN1, OTP, PACSIN1, PARP12, PARP9, PATJ, PCDH11X, PCDH17, PCDH7, PCDH9, PCDHGC3, PDE4B, PDE8B, PDGFA, PITPNM2, PLA2G4C, PLCB4, PLD5, PLPP4, PLTP, PLXNA4, PLXNB3, PLXNC1, PPARA, PPIL6, PPM1K, PPP2R2C, PPP3CA, PRICKLE1, PRKACB, PRNP, PRSS23, PRUNE2, PSMB8, RABGAP1L, RBM43, RBMS3, RBP1, RGS2, RIC3, RIMS1, RNF19A, RTL1, RUFY2, RUNDC3B, RUNX1T1, RXRG, S100A16, SCAMP1, SCARB2, SCN2A, SCN4B, SESN3, SEZ6, SH3GL2, SHFL, SHOX2, SLC12A2, SLC12A5, SLC17A8, SLC1A1, SLC24A3, SLC25A18, SLC4A10, SLC6A1, SLIT1, SLIT3, SLITRK6, SMAD9, SMOC2, SMPD1, SNCAIP, SNRK, SNTG1, SORCS3, SOX14, SP8, SPAG8, SPARC, SPOCK1, SPOCK3, ST8SIA4, STAMBPL1, STAT3, STEAP3, STK32A, STS, SULF1, SULF2, SUSD1, SUSD4, SYNPO, SYT17, TCF4, TESC, TF, THBS2, THBS4, TIMP1, TLE2, TM2D1, TMEM130, TMEM17, TMOD2, TNFSF12, TNS2, TOMM20, TOMM7, TPD52, TPP1, TRHDE, TRIM9, TSPAN7, TWIST2, UAP1L1, UBA7, UNC5D, UNC79, VSTM2A, VSTM2B, VSX2, XKR4, ZBED11, ZC3H6, ZNF25, ZNF283, ZNF385D, ZNF441, ZNF540, ZNF804A
